Source: Rummagene, which extracts columns of genes from supplementary tables. Genes are given as human symbols even where the study used another organism, and not in the table's order.

Genes (5): C3, C4A, C5, C7, CD6
Column: v1.xml-Table_1-Level_of_SCI

Paper: PMC3833892
